Paper: PMC13777965
Source: Rummagene, which extracts columns of genes from supplementary tables. Genes are given as human symbols even where the study used another organism, and not in the table's order.

Column: Table1.xlsx-Sheet1-ZSWIM2
Genes (1338): AATF, ABCA2, ABCB9, ABCC1, ABCC5, ABHD12, ABL1, ABL2, ACAA2, ACER2, ACKR3, ACO1, ACP2, ACP5, ACSF2, ACSL1, ACSL3, ACSL4, ACVR1, ACVR1B, ADAM23, ADGRE2, ADORA1, ADPRS, ADRA1A, ADRB2, AEN, AGA, AGPS, AGT, AGTR2, AIFM1, AIFM2, AIM2, AIRE, AKR1C1, AKR1C2, AKR1C3, AKT1, ALOX12, ALOX12B, ALOX15, ALOX15B, ALOX5, ALOXE3, AMBRA1, ANO6, ANXA6, AP1B1, AP1G1, AP1M1, AP1M2, AP1S1, AP1S2, AP1S3, AP3B1, AP3B2, AP3D1, AP3M1, AP3M2, AP3S1, AP3S2, AP4B1, AP4E1, AP4M1, AP4S1, APAF1, APPL1, AR, ARF1, ARF6, ARHGEF2, ARL6IP5, ARL8B, ARMC10, ARRB2, ARSA, ARSB, ARSG, ASAH1, ASAH2, ATF2, ATF3, ATF4, ATF6, ATG101, ATG13, ATG14, ATG2A, ATG2B, ATG5, ATG7, ATM, ATP10B, ATP13A2, ATP2A1, ATP2A3, ATP5IF1, ATP5MC3, ATP6AP1, ATP6V0A1, ATP6V0A2, ATP6V0A4, ATP6V0B, ATP6V0C, ATP6V0D1, ATP6V0D2, ATP6V0E1, ATP6V0E2, ATP6V1A, ATP6V1B1, ATP6V1B2, ATP6V1C1, ATP6V1C2, ATP6V1D, ATP6V1E1, ATP6V1E2, ATP6V1G1, ATP6V1G2, ATP6V1H, ATP7A, ATP7B, AUP1, AVP, BAD, BAG3, BAG5, BAG6, BAK1, BAP1, BAX, BBC3, BCAP31, BCAT2, BCL10, BCL2, BCL2A1, BCL2L1, BCL2L10, BCL2L11, BCL2L12, BCL2L14, BCL2L2, BCL3, BCLAF1, BDKRB2, BDNF, BECN1, BEX1, BID, BIK, BIRC2, BIRC3, BIRC6, BLK, BLOC1S1, BLOC1S2, BMAL1, BMF, BMP4, BMP5, BMPR1B, BNIP3, BNIP3L, BOK, BORCS5, BORCS6, BRCA1, BRCA2, BRD4, BRD7, BRSK2, BTK, C9orf72, CA9, CAAP1, CALCOCO2, CAMK2B, CAMKK2, CAMP, CAPN1, CAPN2, CAPNS1, CARS1, CASP1, CASP10, CASP12, CASP2, CASP3, CASP4, CASP5, CASP6, CASP8, CASP8AP2, CASP9, CAV1, CBL, CBS, CCAR2, CCDC6, CCK, CD14, CD164, CD24, CD27, CD28, CD300A, CD38, CD3E, CD44, CD5, CD63, CD68, CD70, CD74, CD82, CD84, CDC25A, CDC37, CDC42, CDH1, CDIP1, CDK5, CDK5R1, CDK5RAP1, CDKN1A, CDKN2A, CDKN2D, CDO1, CEBPB, CFLAR, CGAS, CHAC1, CHCHD10, CHEK2, CHGA, CHMP1A, CHMP2A, CHMP2B, CHMP3, CHMP4A, CHMP4B, CHMP4C, CHMP5, CHMP6, CHMP7, CHUK, CIB1, CIDEB, CIRBP, CISD1, CISD2, CISD3, CLEC16A, CLN3, CLN5, CLNK, CLTA, CLTB, CLTC, CLTCL1, CLTRN, CLU, COA8, COL2A1, COPZ1, CP, CPEB1, CPLX2, CPTP, CRADD, CREB3, CREB3L1, CRH, CRIP1, CS, CSF2, CSNK2A1, CSNK2A2, CTH, CTNNA1, CTNS, CTSA, CTSB, CTSC, CTSD, CTSE, CTSF, CTSG, CTSH, CTSK, CTSL, CTSO, CTSS, CTSV, CTSW, CTSZ, CTTN, CUL1, CUL2, CUL3, CUL4A, CUL5, CX3CL1, CX3CR1, CXCL12, CYB5R1, CYBB, CYCS, CYGB, CYLD, CYP1B1, DAB2IP, DAP, DAP3, DAPK1, DAPK2, DAPK3, DAPL1, DAXX, DBH, DCC, DCN, DDIAS, DDIT3, DDIT4, DDR2, DDRGK1, DDX3X, DDX47, DDX5, DECR1, DEDD, DEDD2, DEF8, DELE1, DEPDC5, DEPP1, DEPTOR, DHODH, DHRSX, DIABLO, DIDO1, DLAT, DLD, DNA2, DNAJA1, DNAJB6, DNAJC10, DNASE2, DNASE2B, DNM1L, DPF2, DPP4, DRAM1, DRAM2, DYRK2, E2F1, E2F2, ECH1, EDA2R, EEF1A1, EEF1A2, EGFR, EGLN2, EIF2AK2, EIF2AK3, EIF2AK4, EIF4G1, EIF4G2, ELANE, ELAPOR1, ELAVL1, ELL3, ELOVL5, ELP3, EMC2, ENO1, ENTPD4, EP300, EPHA2, EPM2A, EPO, ERBB3, ERCC4, ERCC6, ERN1, ERN2, ERO1A, ERP29, ETFDH, ETV4, EXOC1, EXOC4, EXOC7, EXOC8, EYA1, EYA2, EYA3, EYA4, EZH2, FABP4, FADD, FADS1, FADS2, FAF1, FAIM, FAIM2, FAM162A, FAR1, FAS, FASLG, FASTK, FBH1, FBXL2, FBXO7, FBXW7, FDX1, FEM1B, FER, FERRY3, FES, FEZ1, FEZ2, FGA, FGB, FGF10, FGFR1, FGFR3, FGG, FGR, FH, FHIT, FIGNL1, FIS1, FLCN, FNIP2, FOXF1, FOXK1, FOXK2, FOXO1, FOXO3, FTH1, FTL, FTMT, FUCA1, FXN, FYCO1, FYN, FZD5, FZD7, FZD9, G0S2, G6PD, GAA, GAB2, GABARAP, GALC, GALNS, GALNT14, GAPDH, GATA1, GATA2, GATA4, GBA1, GCC2, GCH1, GCLC, GCLM, GDF15, GDNF, GFAP, GFRAL, GGA1, GGA2, GGA3, GGCT, GHITM, GJA1, GLA, GLB1, GLRX5, GLS, GLUD1, GLUD2, GM2A, GNAI2, GNAI3, GNPTAB, GNPTG, GNS, GOLGA2, GOT1, GPER1, GPR137, GPR137B, GPSM1, GPX1, GPX4, GRINA, GSDMA, GSDMB, GSDMC, GSDMD, GSDME, GSK3A, GSK3B, GSKIP, GSTM1, GSTP1, GSTZ1, GUSB, GYS1, GZMB, HAX1, HCAR1, HDAC1, HDAC6, HDDC3, HELLS, HERC1, HERPUD1, HEXA, HEXB, HGF, HGS, HGSNAT, HIC1, HIF1A, HINT1, HIP1, HIP1R, HIPK1, HIPK2, HMGB1, HMGB2, HMOX1, HNRNPK, HPS6, HRAS, HRK, HSF1, HSP90AA1, HSPA1A, HSPA1B, HSPA5, HSPA8, HSPB1, HSPB8, HTR2B, HTRA2, HTT, HUWE1, HYAL1, HYAL2, HYOU1, ICAM1, IDH1, IDH2, IDS, IDUA, IFI16, IFI27, IFI27L1, IFI27L2, IFI6, IFNAR1, IFNAR2, IFNB1, IFNG, IFNGR1, IFNGR2, IGF1, IGF2R, IKBKB, IKBKE, IKBKG, IL10, IL10RA, IL12A, IL13, IL13RA2, IL18, IL19, IL1A, IL1B, IL2, IL20RA, IL33, IL4, IL4R, IL6, IL6R, IL7, INCA1, ING2, ING5, INHBA, INHBB, INS, IREB2, IRF1, IRF2, IRF9, IRGM, ISCA2, ISCU, ITGA6, ITGAM, ITGAV, ITM2C, ITPR1, ITPRIP, IVNS1ABP, JAK1, JAK2, JAK3, JMY, JUN, KAT5, KAT8, KDM1A, KDM3B, KDM4A, KDM5A, KDM5C, KDM6B, KDR, KEAP1, KIF1B, KIF20A, KIF25, KIT, KITLG, KLF2, KLHDC3, KLHL22, KLHL3, KRT18, KRT8, KXD1, LACRT, LAMP1, LAMP2, LAMP3, LAMTOR1, LAMTOR2, LAMTOR3, LAMTOR4, LAMTOR5, LAPTM4A, LAPTM4B, LAPTM5, LARP1, LAT, LAT2, LCK, LCN2, LEP, LEPR, LGALS12, LGALS3, LGALS8, LGALS9, LGMN, LIAS, LIFR, LIPA, LIPT1, LONP1, LRPPRC, LRRK2, LRSAM1, LTBR, LY96, LYN, LZTS1, M6PR, MADD, MAEL, MAGEA3, MAN2B1, MANBA, MAP1LC3A, MAP1LC3B, MAP1LC3C, MAP2K5, MAP3K5, MAP3K7, MAP6, MAPK1, MAPK15, MAPK3, MAPK7, MAPK8, MAPK8IP1, MAPK8IP2, MAPK9, MAPT, MARCHF7, MAZ, MCL1, MCOLN1, MDM2, MDM4, MEF2C, MEFV, MELK, MET, METTL14, MFF, MFN2, MFSD8, MGST1, MIA, MIB1, MICU1, MID2, MIF, MILR1, MIOX, MKNK2, MLH1, MLKL, MLLT11, MLST8, MMP1, MMP9, MNT, MOAP1, MPC1, MPO, MPV17L, MRGPRX2, MSH2, MSH6, MSX1, MT1G, MT3, MTCL1, MTCL2, MTCL3, MTDH, MTF1, MTM1, MTMR3, MTMR4, MTMR8, MTMR9, MTOR, MUC1, MUL1, MYB, MYBBP1A, MYCN, MYH14, MYH9, NACC2, NAGA, NAGLU, NAGPA, NANOS3, NAPSA, NBN, NCK1, NCK2, NCKAP1, NCOA4, NDEL1, NDUFA11, NDUFA13, NDUFS1, NDUFS3, NEDD4, NEDD4L, NEU1, NF2, NFATC4, NFE2L2, NFKB1, NFS1, NGF, NGFR, NHERF1, NKX3-1, NLE1, NLRC4, NLRP1, NLRP2, NLRP3, NLRP6, NLRP7, NME5, NMT1, NOC2L, NOD1, NOD2, NOG, NOL3, NONO, NOS3, NOX1, NOX4, NPC1, NPC2, NPRL2, NQO1, NR4A2, NR4A3, NRBP2, NTHL1, NUBPL, NUPR1, OGG1, OPA1, OPTN, ORMDL3, OSBPL7, OTUB1, OXSM, P2RX4, P2RX7, P4HB, PADI4, PAFAH1B2, PAK2, PAK5, PANX1, PANX2, PAQR3, PARK7, PARP1, PARP2, PAWR, PCGF2, PDCD10, PDCD5, PDCD6, PDHA1, PDHB, PDIA3, PDK1, PDK2, PDK4, PDPK1, PDSS2, PDX1, PEA15, PEBP1, PEDS1, PELI3, PERP, PEX10, PEX12, PEX2, PEX3, PF4, PGAM5, PGD, PHB2, PHF23, PHIP, PHKG2, PHLDA3, PIAS4, PIDD1, PIEZO1, PIH1D1, PIK3C2A, PIK3C3, PIK3CA, PIK3CB, PIK3CD, PIK3CG, PIK3R1, PIK3R2, PIM2, PINK1, PIP4K2A, PIP4K2B, PIP4K2C, PIP4P1, PIR, PJVK, PLA2G15, PLA2G3, PLA2G4A, PLA2G6, PLAGL2, PLAUR, PLCG1, PLEKHF1, PLEKHM1, PLEKHM2, PLK2, PLK3, PLSCR3, PMAIP1, PML, POLB, POLD1, POLDIP2, POLE, POR, POU4F1, POU4F2, PPARA, PPARD, PPAT, PPIA, PPID, PPIF, PPM1F, PPP1CA, PPP1R13B, PPP1R15A, PPP2R1B, PPP3CC, PPP3R1, PPT1, PPT2, PRDX2, PRDX6, PRELID1, PRKAA1, PRKAA2, PRKAB1, PRKAB2, PRKACA, PRKAG1, PRKAG2, PRKAG3, PRKCA, PRKCD, PRKD1, PRKDC, PRKN, PRKRA, PRODH, PROM2, PSAP, PSAPL1, PSEN1, PSMD10, PSME3, PTEN, PTGDR, PTGDS, PTGIS, PTGS2, PTH, PTPMT1, PTPN1, PTPN18, PTPN2, PTPN22, PTPN6, PTPRC, PTTG1IP, PYCARD, QARS1, QSOX1, RAB34, RAB39B, RAB3A, RAB3GAP1, RAB3GAP2, RAB7A, RAB8A, RAC2, RACK1, RAF1, RALB, RARRES2, RASIP1, RB1, RB1CC1, RBCK1, RBMS1, RELA, RET, RETREG1, RETREG3, RFFL, RHEB, RHOA, RHOT1, RHOT2, RIPK1, RIPK2, RIPK3, RMC1, RNF146, RNF152, RNF183, RNF186, RNF31, RNF34, RNF41, RNF5, ROCK1, RPL11, RPL26, RPL8, RPN1, RPS27L, RPS3, RPS6KB1, RPS7, RPTOR, RRAGA, RRAGB, RRAGC, RRAGD, RRM2, RRP8, RTEL1, RTKN2, RTL10, RUBCN, RUBCNL, RUFY4, S100A13, S100A8, S100A9, SAT1, SCAF11, SCARB2, SCD, SCFD1, SCG2, SCN2A, SCOC, SCRT2, SEC22B, SELENOK, SELENOS, SENP1, SEPTIN4, SERINC3, SERPINE1, SESN1, SESN2, SESN3, SFN, SFPQ, SFRP1, SFRP2, SGMS1, SGPL1, SGPP1, SGSH, SH3BP4, SH3GLB1, SH3RF1, SHARPIN, SHH, SHISA5, SIAH1, SIAH2, SIRT1, SIRT2, SIRT3, SIRT6, SIVA1, SKIL, SLC11A1, SLC11A2, SLC16A1, SLC17A5, SLC1A5, SLC25A28, SLC25A5, SLC31A1, SLC35F6, SLC38A9, SLC39A7, SLC3A2, SLC40A1, SLC7A11, SLC8A1, SMAD3, SMCR8, SMG1, SMG9, SMPD1, SNAI1, SNAI2, SNAP23, SNAPIN, SNCA, SNRNP70, SNW1, SNX16, SNX32, SNX4, SNX5, SNX6, SOCS1, SOD1, SOD2, SORL1, SORT1, SOX2, SP100, SPAG9, SPATA2, SPHK2, SPTLC1, SPTLC2, SQSTM1, SRC, SREBF1, SREBF2, SRPX, SRSF9, SST, SSTR3, STAT1, STAT2, STAT3, STAT4, STAT5A, STAT5B, STAT6, STBD1, STING1, STK11, STK24, STK25, STK3, STK4, STRADB, STUB1, STX4, STXBP1, STXBP2, STYXL1, SUMF1, SUPT5H, SUV39H1, SVIP, SYK, SYNPO2, SYTL4, SYVN1, TAB2, TAB3, TAF9, TAF9B, TAFAZZIN, TBC1D14, TBC1D25, TBK1, TCF7L2, TCIRG1, TERT, TEX264, TF, TFAM, TFAP2A, TFDP1, TFDP2, TFEB, TFPT, TFRC, TGFB1, TGFB2, TGFBR1, THBS1, TICAM1, TICAM2, TIGAR, TIMM50, TIMP3, TIRAP, TLK2, TLR3, TLR4, TM2D1, TMBIM1, TMBIM4, TMBIM6, TMC8, TMEM102, TMEM106B, TMEM109, TMEM117, TMEM14A, TMEM150A, TMEM150B, TMEM150C, TMEM161A, TMEM39A, TMEM39B, TMEM59, TNF, TNFAIP3, TNFRSF10A, TNFRSF10B, TNFRSF10C, TNFRSF12A, TNFRSF1A, TNFRSF1B, TNFRSF25, TNFSF10, TNFSF12, TOMM7, TOPORS, TP53, TP53BP2, TP53INP1, TP53INP2, TP63, TP73, TPCN1, TPCN2, TPD52L1, TPP1, TPT1, TRADD, TRAF1, TRAF2, TRAF5, TRAF7, TRAP1, TREM2, TRIAP1, TRIB2, TRIB3, TRIM13, TRIM14, TRIM21, TRIM22, TRIM26, TRIM27, TRIM32, TRIM34, TRIM38, TRIM39, TRIM46, TRIM5, TRIM6, TRIM65, TRIM68, TRIM8, TRIML1, TRIML2, TRPM7, TSC1, TSC2, TSLIG3A, TSPO, TXNDC12, TYK2, TYRO3, TYROBP, UACA, UBA5, UBB, UBE2K, UBE4B, UBQLN1, UBQLN2, UBQLN4, UCHL1, UFC1, UFL1, UFM1, ULK1, UMOD, UNC13D, UNC5B, URI1, USP10, USP11, USP13, USP21, USP28, USP30, USP33, USP35, USP36, USP47, UVRAG, VAMP7, VAMP8, VCP, VDAC1, VDAC2, VDAC3, VNN1, VPS13C, VPS13D, VPS26A, VPS26B, VPS33A, VPS33B, VPS35, VPS4A, WAC, WASHC1, WDFY3, WDR24, WDR35, WDR41, WDR6, WDR81, WIPI2, WNT4, WWOX, WWTR1, XBP1, XIAP, YAP1, YBX3, YTHDC2, YWHAB, YWHAE, YWHAG, YWHAH, YWHAQ, YWHAZ, YY1AP1, ZBP1, ZC3H12A, ZC3HC1, ZDHHC3, ZEB1, ZFP36, ZFYVE16, ZKSCAN3, ZMPSTE24, ZMYND11, ZNF205, ZNF385A, ZNF385B, ZNF622

Column: Table2.xlsx-98770_153434_merge_rmbetch_exp-GENES
Genes (2126): AADAT, ABAT, ABCA1, ABCA10, ABCA3, ABCA8, ABCA9, ABCB1, ABCB10, ABCC3, ABCC9, ABCD2, ABCG2, ABHD14A, ABHD15, ABI3BP, ABLIM1, ABLIM2, ABO, ACACB, ACADM, ACAN, ACAT1, ACCS, ACE, ACER1, ACOT6, ACOXL, ACP5, ACSF2, ACTA2, ACTC1, ACTG2, ACTN2, ACTN4, ACVR1B, ACVRL1, ADAM11, ADAM12, ADAM22, ADAM23, ADAM28, ADAM33, ADAMTS12, ADAMTS18, ADAMTS3, ADAMTS6, ADAMTSL5, ADARB1, ADARB2, ADCY1, ADCY4, ADCY9, ADCYAP1R1, ADD2, ADD3, ADHFE1, ADI1, ADIPOQ, ADM, ADORA3, ADRA1A, ADRA1B, ADRA1D, ADRA2A, ADRA2B, ADRB2, AFAP1L1, AFAP1L2, AFF3, AGA, AGPAT2, AGRN, AGTR1, AGTR2, AGTRAP, AHNAK, AIF1L, AIG1, AJAP1, AJUBA, AK5, AKAP19, AKAP5, AKAP7, AKR1B15, AKR1E2, AKR7A2, AKTIP, ALDH1A1, ALDH1A3, ALDH1B1, ALDH2, ALDH5A1, ALDH6A1, ALDH7A1, ALKBH4, ALOX15B, ALOXE3, ALPL, ALS2CL, AMIGO2, AMOTL2, AMPH, AMT, ANG, ANGPT1, ANGPTL1, ANGPTL2, ANGPTL4, ANGPTL7, ANKRD22, ANKRD29, ANKRD46, ANKRD6, ANKS1B, ANO1, ANO2, ANO3, ANO5, ANPEP, ANXA11, ANXA3, AOAH, APIP, APLN, APLNR, APOB, APOBEC4, APOBR, APOD, APOL4, APOLD1, APOOL, AQP7, AQP9, ARGFX, ARHGAP11B, ARHGAP20, ARHGAP22, ARHGAP25, ARHGAP28, ARHGAP29, ARHGAP39, ARHGEF10L, ARHGEF15, ARHGEF25, ARHGEF9, ARK2C, ARL11, ARL17B, ARL4A, ARL4D, ARL6IP5, ARMC9, ARMCX1, ARMCX5, ARPC5L, ARVCF, ASAH1, ASAP2, ASAP3, ASB2, ASPA, ASPHD2, ASPN, ASRGL1, ASS1, ASTN1, ASTN2, ATG9B, ATOH8, ATP12A, ATP1A1, ATP1B2, ATP4B, ATP6V0E2, ATP8A1, ATP8A2, ATP9A, AURKB, AVEN, AVPI1, AVPR1A, AZGP1, B3GALNT1, B3GALT4, B3GNT2, B4GALT1, B4GALT5, BACH2, BAG2, BAIAP2L2, BARX1, BBS2, BCAM, BCAP29, BCAT1, BCHE, BCKDHB, BCL2, BCL3, BCL6, BCL6B, BCR, BDKRB2, BEND3, BEST1, BFSP1, BHLHE40, BHLHE41, BIRC3, BLOC1S1, BMP1, BMP2, BMP3, BMP5, BMP6, BNC2, BOC, BPHL, BRSK2, BST1, BTBD16, BTBD19, BTBD8, BTC, BTNL9, C10orf71, C10orf95, C11orf24, C11orf91, C12orf60, C12orf75, C14orf132, C16orf46, C16orf89, C17orf100, C17orf107, C19orf33, C1QTNF1, C1QTNF2, C1QTNF4, C1QTNF7, C1QTNF9, C1RL, C1orf198, C2CD4A, C2orf68, C3, C3orf52, C3orf70, C4BPA, C4orf33, C5AR1, C6, C6orf141, C7, C8orf34, C8orf58, C9, CA1, CA12, CA13, CA14, CA3, CA5B, CABLES1, CACNA1D, CACNA1G, CACNA2D3, CADM1, CADM2, CADM3, CALCA, CALCRL, CALD1, CALM1, CAMK2G, CAND2, CAP2, CAPG, CAPN12, CAPN6, CAPN9, CARD10, CARD6, CARNS1, CASKIN2, CASP10, CASP4, CASQ1, CASQ2, CATSPER1, CAV1, CBFA2T3, CBLN1, CBR3, CBX7, CC2D2B, CCDC102B, CCDC112, CCDC121, CCDC141, CCDC146, CCDC152, CCDC158, CCDC159, CCDC27, CCDC42, CCDC69, CCDC8, CCDC80, CCDC85A, CCDC86, CCDC88C, CCIN, CCL14, CCL16, CCL2, CCL20, CCL21, CCL3, CCL7, CCNDBP1, CCNE1, CCNF, CCNJL, CCR9, CCT6B, CD109, CD160, CD163, CD207, CD248, CD27, CD300C, CD300E, CD34, CD38, CD55, CD68, CD69, CD79B, CD82, CD9, CDC42EP4, CDC45, CDC50B, CDCA7L, CDCP1, CDH17, CDH2, CDH23, CDH24, CDH5, CDH8, CDK15, CDK2, CDKL2, CDKL5, CDKN1A, CDKN1C, CEACAM19, CEACAM21, CEBPD, CECR2, CEP15, CER1, CFD, CFI, CFL2, CGREF1, CH25H, CHD5, CHEK2, CHIC2, CHKB, CHL1, CHN2, CHODL, CHRD, CHRDL1, CHRM3, CHRM5, CHRNA5, CHST1, CHST3, CHST4, CHSY1, CIDEC, CKB, CKS2, CLCF1, CLEC11A, CLEC14A, CLEC18B, CLEC1A, CLEC3A, CLEC3B, CLEC4F, CLEC5A, CLEC9A, CLIC2, CLIC3, CLIC5, CLMP, CLSPN, CLSTN2, CLYBL, CMPK2, CMTM3, CMTM5, CMYA5, CNGB3, CNIH2, CNN1, CNN2, CNR2, CNTFR, CNTN3, CNTN4, CNTNAP2, CNTNAP3, CNTNAP3B, COBL, COBLL1, COCH, COL12A1, COL15A1, COL16A1, COL1A2, COL21A1, COL25A1, COL4A5, COL8A2, COL9A2, COLQ, COPZ2, COQ10A, CORO6, COX17, COXFA4L3, CP, CPB2, CPEB1, CPNE2, CPNE4, CRABP1, CRABP2, CREB5, CREG2, CRIM1, CRIP1, CRIP2, CRISPLD1, CRMP1, CRTAC1, CRYAB, CRYBB3, CRYZ, CSMD2, CSRNP3, CSRP1, CST6, CTDSP1, CTHRC1, CTNNA3, CTNNBIP1, CTNND2, CTRB1, CTSH, CTSK, CTTNBP2, CUBN, CX3CR1, CXCL11, CXCL14, CXCL3, CXCL5, CXCL6, CXCL9, CXCR6, CXXC4, CYB5R1, CYBRD1, CYFIP2, CYGB, CYP17A1, CYP2R1, CYP2U1, CYP4A11, CYP4F12, CYP4X1, CYS1, CYTL1, CYYR1, DACT1, DBP, DCHS2, DCLK1, DCLK2, DCN, DDAH1, DDAH2, DDIT4, DDX60, DENND2A, DEPDC1, DEPTOR, DERL3, DES, DGKB, DGKG, DGKI, DHH, DIAPH3, DIO3, DIP2C, DKK1, DKK2, DKK3, DLGAP1, DLGAP2, DLL4, DMD, DMGDH, DMP1, DMPK, DNAAF1, DNAAF2, DNAH14, DNAH5, DNAJB4, DNAJC6, DNASE1L3, DNER, DNM1, DNMT3B, DOC2B, DORIP1, DPP4, DPT, DPY19L2, DRC2, DRC5, DRP2, DSEL, DSG2, DSN1, DSP, DSTN, DTX1, DUSP19, DUSP26, DUSP4, DUSP8, DYSF, DZIP3, EBF2, EBF3, ECE1, ECEL1, ECM2, ECSCR, EDA, EDN1, EDN2, EDNRB, EFCAB5, EFHD1, EFNB2, EFR3B, EGFL6, EGFL7, EHD3, EIF4EBP1, ELANE, ELFN1, ELL2, ELL3, ELN, ELOVL2, ELOVL3, ELOVL4, ELOVL6, ELOVL7, EMCN, EMILIN3, EMP1, ENDOU, ENO3, ENOX1, ENOX2, ENPEP, ENPP3, ENTPD1, ENTPD2, ENTPD3, ENTPD7, EPB41L4B, EPDR1, EPHA3, EPHA5, EPHA6, EPHA7, EPHB1, EPHB4, EPOR, EPS8L2, ERBB3, ERC2, ERLEC1, ERN1, ERRFI1, ESM1, ESPL1, ESR1, EVL, EXOC6, EXTL1, EYA1, F10, F13A1, F3, F8, FAABTP, FABP3, FABP4, FADS2, FAIM2, FAM107A, FAM117A, FAM124A, FAM131B, FAM133A, FAM13C, FAM149A, FAM162B, FAM169A, FAM20C, FAM43A, FAM43B, FAM50B, FAM78B, FAM89A, FBLN1, FBLN2, FBLN5, FBN2, FBXL22, FBXO24, FBXO40, FBXW8, FCER1A, FCRLA, FECH, FERMT3, FEZ1, FGD2, FGD5, FGD6, FGF10, FGF12, FGF14, FGF5, FGFR2, FGG, FGL2, FGR, FHDC1, FHIT, FHOD3, FIGN, FIGNL2, FILIP1, FILIP1L, FKBP11, FKBP5, FKBP9, FLRT2, FLRT3, FLT1, FLT4, FLVCR2, FMN2, FN1, FNDC1, FNDC5, FOLR2, FOS, FOSL1, FOSL2, FOXC1, FOXE1, FOXO3, FPGT, FPGT-TNNI3K, FPR1, FPR2, FRAS1, FREM1, FRG2C, FRMD7, FRS3, FRY, FRZB, FSCN1, FSHR, FSTL1, FUCA1, FUT1, FXYD1, FXYD6, FYCO1, FZD1, FZD2, FZD4, FZD6, FZD7, FZD8, GABARAPL2, GABRB1, GABRR2, GADD45A, GADD45B, GAL, GAL3ST3, GALM, GALNT13, GALNT6, GAPDHS, GAS1, GAS6, GATM, GBP4, GCKR, GDF10, GDF15, GDF5, GDF7, GDPD1, GDPD2, GEM, GFRA1, GFRA3, GGH, GGT5, GGTLC2, GIMAP1, GIMAP2, GIMAP4, GIMAP5, GIMAP6, GIMAP7, GIMAP8, GINS3, GIPC2, GIPC3, GJA3, GJA4, GJB2, GLCCI1, GLCE, GLIS3, GLP2R, GLRA1, GLRX, GLS, GLUL, GLYATL2, GMPR, GNB4, GNG11, GNG2, GNRH1, GPAM, GPAT2, GPC2, GPC3, GPD1, GPD1L, GPIHBP1, GPLD1, GPM6A, GPR141, GPR153, GPR156, GPR174, GPR20, GPR22, GPR27, GPR39, GPRASP2, GPRC5B, GPX4, GREM1, GREM2, GRIA1, GRIA2, GRID2, GRIK3, GRIN2A, GRIN2B, GRIP1, GRIP2, GRK4, GRM6, GSDMA, GSG1L, GSTM2, GTSF1, GUCY1A2, GXYLT2, GYG2, GZMK, HAAO, HABP4, HADH, HAGH, HAL, HAND2, HAPLN1, HAS2, HAVCR2, HCFC1R1, HCK, HCN2, HCN4, HDAC5, HDAC9, HEATR4, HECW1, HECW2, HEG1, HEMK2, HERC6, HESX1, HEY1, HEY2, HFE, HFM1, HGF, HHEX, HIBCH, HIF1A, HILPDA, HIPK2, HIVEP3, HK2, HK3, HLA-DMA, HLA-DMB, HLA-DOA, HLA-DPA1, HLA-DPB1, HLA-DQA1, HLA-DQA2, HLA-DRB1, HLF, HLTF, HMCN1, HMGA1, HMGA2, HMGCLL1, HMGN5, HMOX1, HOGA1, HORMAD1, HOXA2, HOXB3, HOXC5, HOXC8, HOXD8, HPCAL4, HPR, HRH2, HSDL1, HSPA12A, HSPA12B, HSPA1L, HSPA8, HSPB2, HSPG2, HTRA1, HYAL2, HYOU1, IBSP, ICA1, ICAM2, ICAM3, ICOS, ID2, ID4, IDUA, IER3, IFI27, IFI30, IFI44L, IFIT1, IFIT2, IFITM3, IFNE, IGF1, IGF2, IGFBP3, IGFBP6, IGFBPL1, IGIP, IGLL5, IGSF3, IKBKE, IL16, IL17D, IL17RD, IL1R1, IL1R2, IL1RAP, IL1RAPL1, IL31RA, IL33R, IL36R, IL4R, IL6R, ILDR2, ILK, IMPG2, INHBC, INPP5A, INS-IGF2, IP6K3, IPO4, IQCJ-SCHIP1, IQCK, IQSEC3, IRAK2, IRF4, IRGM, ISL1, ISLR, ITFG1, ITGA2, ITGA5, ITGA6, ITGA7, ITGA8, ITGAX, ITGB1BP1, ITGB3, ITGB4, ITGB6, ITGB7, ITGB8, ITGBL1, ITIH5, ITM2A, ITPKC, ITPR3, JAG2, JAK2, JAM2, JDP2, JPH2, JUN, JUP, KANK1, KANK3, KANK4, KAT2B, KAZALD1, KBTBD12, KBTBD3, KBTBD7, KBTBD8, KCNA1, KCNA4, KCNA6, KCND2, KCNG1, KCNH1, KCNH2, KCNH7, KCNIP2, KCNIP3, KCNJ12, KCNJ15, KCNJ3, KCNJ8, KCNJ9, KCNK1, KCNK3, KCNK5, KCNMA1, KCNMB4, KCNN3, KCNT2, KCTD21, KCTD7, KDELR3, KDM6B, KDR, KIAA0408, KIAA1217, KIAA1671, KIF14, KIF17, KIF1B, KIF23, KIF26A, KIF3C, KIF5C, KL, KLF11, KLF12, KLF17, KLF2, KLF4, KLHDC1, KLHL23, KLHL3, KLHL30, KLHL38, KLHL4, KLK14, KLRC3, KRT16, KRT222, KRTAP5-2, L1CAM, LAMA1, LAMA3, LAMC2, LAMC3, LBP, LBX2, LCN12, LDB2, LDB3, LDLR, LDOC1, LEPR, LGI1, LGI2, LGI4, LHX6, LIF, LILRA5, LILRA6, LILRB3, LIMS2, LIN7A, LIN7B, LINGO2, LIPG, LMNB1, LMO3, LMO7, LMTK1, LOC728743, LONRF2, LOXL4, LPAR4, LPCAT1, LPCAT3, LPL, LRIG3, LRP1B, LRP8, LRRC1, LRRC17, LRRC2, LRRC20, LRRC25, LRRC36, LRRC37B, LRRC3B, LRRC4, LRRC43, LRRC46, LRRK2, LRRN1, LRRN2, LRRN4CL, LSAMP, LTBP2, LUM, LYPLAL1, LYSMD2, MAB21L1, MACF1, MACROD2, MAD2L2, MAF, MAFB, MAGEH1, MAL2, MAMDC2, MAP2, MAP2K6, MAP3K1, MAPDA, MAPK13, MAPK4, MAPT, MARCO, MARS2, MASP1, MATK, MATN2, MBOAT1, MCAM, MCF2, MCF2L, MCHR1, MCOLN3, MDFI, MDFIC, MDGA2, MDH1, MECOM, MEF2A, MEF2C, MEGF6, MEIS1, MEOX1, MEOX2, MEST, METTL1, MEX3A, MFAP2, MFAP4, MFAP5, MGAT3, MGAT5, MGLL, MGMT, MICAL2, MID1IP1, MIXL1, MKX, MLKL, MLPH, MMAB, MMP1, MMP10, MMP14, MMP16, MMP19, MMP23B, MMP28, MMRN1, MN1, MORN4, MOXD1, MPL, MPP7, MPPED1, MPPED2, MPV17L2, MPZ, MPZL2, MRAP2, MREG, MRGPRF, MRO, MRTO4, MS4A6E, MSH2, MSR1, MSRB3, MSTN, MT-CO1, MT-CO3, MT-CYB, MT1A, MT1E, MT1F, MT1G, MT1H, MT1M, MT1X, MT2A, MTFP1, MTHFD2, MTMR8, MTNAP1, MTTP, MTUS2, MUC12, MUSTN1, MXRA5, MYADM, MYBL1, MYBL2, MYC, MYCT1, MYEF2, MYH10, MYH11, MYH15, MYH6, MYH7B, MYH8, MYL12A, MYL12B, MYL2, MYL6, MYL7, MYL9, MYLIP, MYLK, MYO15B, MYO16, MYO1D, MYO1G, MYO3A, MYO5B, MYO5C, MYO7B, MYOC, MYOCD, MYOM1, MYOZ1, MYRIP, MYT1L, NAA38, NAMPT, NANS, NAP1L3, NAP1L5, NAPSA, NAT2, NAV3, NBEAL1, NCALD, NCAPH, NCKAP5, NCS1, NDN, NDRG2, NDRG4, NEBL, NEGR1, NEK7, NES, NETO2, NEURL1B, NEXN, NFIL3, NFKBIZ, NGEF, NHLRC1, NHLRC3, NHS, NICN1, NIPAL1, NIPAL4, NIPSNAP3A, NKAIN1, NKD1, NKX3-1, NLGN3, NLRP3, NLRX1, NME1, NMNAT2, NNMT, NOD2, NOP16, NOS1, NOS3, NOSTRIN, NOTCH4, NOVA1, NOVA2, NPAS4, NPDC1, NPEPL1, NPR3, NPTXR, NPY1R, NPY5R, NR1D2, NR2E3, NR3C2, NR4A1, NR4A2, NR5A2, NRARP, NRBP2, NRIP2, NRIP3, NRK, NRN1, NRXN1, NSUN7, NT5DC3, NTF4, NTM, NTN4, NTRK2, NTSR1, NUAK1, NUDT12, NUDT19, NUDT7, NXN, NXPH3, NYNRIN, OCA2, OGN, OLFM1, OLFM4, OLFML1, OLFML2A, OLFML3, OLR1, OMA1, OMD, OPCML, OPRK1, OR10A4, OR4F21, OR4F29, OR51E1, OR52I2, OR56B1, OR5K1, OR7D2, ORC1, ORC6, ORM2, OSBPL1A, OSBPL3, OSMR, OTUD1, OXCT1, OXER1, P2RX2, P2RY13, P2RY14, P2RY8, PACSIN1, PAK3, PAK6, PALM3, PALMD, PAM, PAMR1, PAPLN, PAQR5, PARD3B, PARD6G, PARP12, PBOV1, PCDH1, PCDH10, PCDH17, PCDH19, PCDH20, PCDH7, PCDH9, PCDHA3, PCDHAC1, PCDHAC2, PCDHB4, PCDHGC5, PCLO, PCMTD1, PCMTD2, PCOLCE2, PCP4, PCP4L1, PCSK1, PCSK9, PCYOX1L, PCYT2, PDE10A, PDE1C, PDE2A, PDE3B, PDE4DIP, PDE5A, PDE8B, PDE9A, PDGFC, PDGFD, PDGFRA, PDIA4, PDIK1L, PDLIM7, PDP1, PDZD2, PDZK1IP1, PDZRN3, PECAM1, PER3, PF4V1, PFKFB3, PFN2, PGM5, PGR, PHC2, PHGDH, PHLDA1, PHOSPHO2-KLHL23, PHYHIP, PHYHIPL, PI15, PI16, PIEZO2, PIK3C2B, PIK3R5, PIK3R6, PIM1, PIP5K1B, PITPNM1, PITRM1, PIWIL4, PKD1L2, PKD2, PKDCC, PKHD1L1, PKIB, PKN3, PKNOX2, PLA2G2A, PLA2G2D, PLAUR, PLBD1, PLCB1, PLCB4, PLCD1, PLCG2, PLCH2, PLCL1, PLCL2, PLD5, PLEKHA5, PLEKHA6, PLEKHB1, PLEKHD1, PLEKHG1, PLEKHG5, PLEKHN1, PLIN1, PLIN2, PLIN3, PLIN4, PLK2, PLN, PLOD2, PLP1, PLS3, PLSCR1, PLSCR2, PLSCR4, PLVAP, PLXDC1, PLXNA1, PLXNB3, PM20D1, PMFBP1, PMP2, PNOC, PNP, PNPLA1, PNPLA4, PNPLA7, POC1A, PODN, PODXL, PODXL2, POFUT1, PON3, POPDC1, POU3F2, POU6F2, PPAN, PPARGC1A, PPBP, PPFIBP2, PPM1B, PPM1H, PPM1K, PPOX, PPP1R12B, PPP1R14A, PPP1R14C, PPP1R16B, PPP1R18, PPP1R1A, PPP1R36, PPP1R3C, PPP1R3E, PPP1R3G, PPP1R9A, PPP2R2B, PRDM5, PRELP, PREX2, PRICKLE1, PRIMA1, PRKAR2B, PRKCB, PRKCH, PRKG2, PRLR, PRND, PROM1, PROZ, PRPH, PRPSAP1, PRR22, PRR5L, PRRT2, PRSS23, PRSS27, PRSS35, PRSS36, PRSS8, PRTFDC1, PRUNE2, PSD3, PSEN2, PSG5, PSORS1C2, PSTPIP2, PTCH2, PTCHD1, PTER, PTGDS, PTGER4, PTGES, PTGFR, PTN, PTPN2, PTPN21, PTPN5, PTPRB, PTPRM, PTPRN, PTPRN2, PTPRO, PTPRQ, PTPRR, PTPRZ1, PTX3, PURG, PUS7, PVR, PXMP2, PXT1, PYGB, PYGL, PYGM, PYHIN1, PYROXD2, PYY, PZP, QDPR, RAB23, RAB33B, RAB37, RAB3B, RAB3C, RAB6B, RAB7B, RAB9B, RAD54B, RAET1E, RAI2, RALGPS1, RALGPS2, RAMP1, RAMP2, RAMP3, RANBP3L, RAP1GAP2, RAPGEF5, RARA, RARG, RARRES2, RASA4, RASAL1, RASGEF1B, RASGEF1C, RASGRF1, RASGRP2, RASIP1, RASL10B, RASL11B, RASSF10, RASSF6, RASSF9, RAVER2, RAX2, RBFOX3, RBM11, RBM24, RBP4, RBP7, RBPJL, RBPMS2, RCAN2, RCAN3, RCC1, RCN2, RDH5, REEP1, RELB, RELN, REM1, REM2, RERG, RERGL, RFC2, RFPL1, RFTN1, RFX8, RGS11, RGS21, RGS22, RGS5, RGS6, RGS7BP, RGS8, RGS9, RHOBTB1, RIC3, RIMBP2, RIMS2, RIMS3, RIN2, RINL, RLBP1, RNASE2, RND2, RND3, RNF115, RNF125, RNF141, RNF144A, RNF157, RNF175, RNF222, RNF43, ROBO3, ROBO4, ROR1, ROR2, RORB, RPH3AL, RPL22L1, RPRML, RPS6KA2, RRAS, RRM2, RRP12, RSAD2, RSPO2, RSPO3, RTN4R, RTN4RL1, RTP4, RUNDC3B, RUNX1T1, RXRG, RYR1, RYR2, RYR3, S100A3, S100B, S1PR1, SACK1E, SAMD5, SAMD9L, SAT1, SATB1, SATL1, SBNO2, SCARA5, SCD, SCGB1C1, SCHIP1, SCN2A, SCN2B, SCN3A, SCN3B, SCN4B, SCN5A, SCN7A, SCN9A, SCNN1A, SCNN1B, SCRN3, SDF2L1, SDS, SEC14L2, SEC16B, SEL1L3, SELE, SELL, SELP, SEMA3A, SEMA3B, SEMA3C, SEMA3D, SEMA3G, SEMA4B, SEMA5B, SEMA6A, SERAC1, SERPINA1, SERPINA3, SERPINB8, SERPINE1, SERPINF1, SERPINI1, SERTAD4, SFRP1, SFRP2, SFRP4, SFRP5, SGCB, SGCD, SGCG, SH2B2, SH2D3C, SH3BGR, SH3BGRL, SH3BGRL2, SH3GL3, SH3TC2, SH3YL1, SHANK3, SHC4, SHE, SHISA3, SHMT1, SHMT2, SHROOM2, SIGLEC10, SIGLEC7, SIGLEC9, SIX1, SKA1, SLA, SLAIN1, SLC11A1, SLC16A11, SLC16A14, SLC16A5, SLC16A8, SLC19A2, SLC1A3, SLC1A4, SLC1A5, SLC1A7, SLC20A1, SLC24A3, SLC24A4, SLC25A10, SLC25A14, SLC25A23, SLC25A45, SLC25A48, SLC26A2, SLC26A4, SLC26A7, SLC26A8, SLC29A2, SLC2A12, SLC2A13, SLC2A3, SLC2A4, SLC2A5, SLC2A6, SLC35F1, SLC35F3, SLC38A11, SLC38A5, SLC39A14, SLC39A4, SLC40A1, SLC41A3, SLC43A2, SLC43A3, SLC47A2, SLC4A8, SLC50A1, SLC5A4, SLC5A6, SLC6A2, SLC6A6, SLC6A9, SLC7A5, SLC8A1, SLC9A1, SLCO2A1, SLCO4C1, SLFN12, SLFN13, SLFN14, SLIT2, SLIT3, SLITRK1, SLITRK3, SLMAP, SMOC2, SMPX, SNAI2, SNCG, SNTG2, SOD2, SORBS2, SORCS1, SORL1, SORT1, SOST, SOX10, SOX18, SOX4, SOX6, SOX7, SOX8, SPAG4, SPARC, SPARCL1, SPATA12, SPATA2L, SPATA9, SPDYE4, SPHK2, SPINT2, SPMIP3, SPMIP5, SPOCD1, SPP1, SPRED3, SPRY3, SPRY4, SPSB1, SPSB4, SPTBN1, SRD5A1, SREBF2, SRPK3, SSC5D, SSPN, ST14, ST3GAL1, ST6GAL2, ST6GALNAC3, ST8SIA1, ST8SIA6, STAB2, STAG3, STAMBPL1, STARD5, STARD9, STAT3, STEAP1, STK32B, STK38L, STK39, STMN2, STON2, STOX2, STS, STX1A, STXBP6, SUCNR1, SUN1, SUN3, SUSD5, SVEP1, SVIP, SYDE2, SYN1, SYNC, SYNE1, SYNGAP1, SYNGR1, SYNM, SYNPO2, SYPL2, SYT15, SYT17, SYT2, SYTL2, TACC2, TARBP1, TBC1D26, TBC1D4, TBL1X, TBX5, TCEA3, TCEANC, TCF19, TDRD10, TDRKH, TEAD2, TEAD4, TECRL, TEF, TEK, TET1, TET3, TF, TFPI2, TGFB1I1, TGFB2, TGM2, TGM7, THAP2, THAP9, THBD, THBS2, THBS4, THRB, THSD1, THSD4, THSD7A, THY1, TIE1, TIMP1, TIMP3, TINAGL1, TIPE3, TLE2, TLE6, TLL1, TLR2, TM4SF1, TM4SF18, TM7SF3, TMC3, TMC7, TMCC3, TMEM100, TMEM117, TMEM119, TMEM132B, TMEM144, TMEM150C, TMEM158, TMEM170B, TMEM175, TMEM176A, TMEM212, TMEM237, TMEM25, TMEM42, TMEM47, TMEM61, TMEM71, TMEM74, TMOD2, TMSB15B, TNC, TNFRSF10D, TNFRSF11A, TNFRSF11B, TNFRSF19, TNFRSF9, TNFSF10, TNFSF13B, TNFSF18, TNFSF8, TNIP2, TNMD, TNNT2, TNNT3, TNXB, TOB1, TOMM20L, TOMM40, TOX, TP53TG5, TP63, TPD52, TPH1, TPM1, TPO, TPPP3, TRAF1, TRAF3IP2, TRAF5, TREM1, TREML4, TRH, TRHDE, TRIL, TRIM29, TRIM31, TRIM36, TRIM46, TRIM55, TRIM6, TRIM9, TRIP6, TRPC5, TRPC6, TRPM3, TRPM6, TRUB1, TSEN15, TSHB, TSHZ2, TSLP, TSPAN11, TSPAN12, TSPAN13, TSPAN15, TSPAN18, TSPAN2, TSPAN33, TSPAN6, TSPAN7, TSPO2, TTC8, TTLL1, TTLL11, TUB, TUBB3, TUSC3, TWIST2, TWSG1, TXNDC2, TXNRD3, UACA, UBASH3B, UBD, UBE2D4, UBE2QL1, UCHL1, UGDH, UHRF1, ULBP1, UNC13C, UNC45B, UNC79, UPK1B, UPP1, USHBP1, VANGL2, VAT1, VAT1L, VEGFA, VEGFB, VENTX, VGLL3, VIPR2, VIT, VMA22, VMAC, VMP1, VPS13A, VPS45, VWA1, VWC2, VWF, WDR12, WDR17, WDR88, WFS1, WIPF3, WNK2, WNT11, WNT9B, WRAP53, WSCD2, WTIP, WWC3, WWOX, WWP2, XAF1, XG, XIRP2, XK, XKR4, YJEFN3, ZBED3, ZBTB40, ZBTB46, ZBTB8B, ZDHHC19, ZDHHC8, ZDHHC9, ZFP14, ZFP36L1, ZFP82, ZFYVE21, ZMAT1, ZMPSTE24, ZMYND10, ZNF117, ZNF135, ZNF18, ZNF211, ZNF280D, ZNF285, ZNF30, ZNF334, ZNF33B, ZNF362, ZNF365, ZNF366, ZNF385B, ZNF415, ZNF416, ZNF521, ZNF536, ZNF547, ZNF575, ZNF610, ZNF681, ZNF69, ZNF695, ZNF704, ZNF708, ZNF792, ZNF823, ZNF883, ZSWIM3
